Paper: PMC7110814
Gene lists read by software from the paper's tables and supplementary files (Rummagene). Names were converted to human gene symbols, whatever the organism studied; row order is not kept.

Column: main.nxml--Unnamed_0
Caption: the results of peripheral eosinophil counts, serum ECP and 27 types of cytokines/chemokines in **Table 2**  Eosinophils, ECP, and cytokines/chemokines in acute asthma compared with controlEosinophilsECPIL-1βIL-1raIL-2IL-4IL-5IL-6IL-7IL-8IL-9IL-10IL-12IL-13IL-15IL-17IFN-γIP-10TNF-αGM-CSFG-CSFMCP-1MIP-1αMIP-1βEotaxinRANTESPDGF-bbFGF-basicVEGF
Genes (16): IL13, IL15, VEGFA, IL7, IL5, CXCL10, IL10, IL17A, IL4, CCL5, IL6, RNASE3, IL2, IL1RN, CCL2, IL9
